Paper: PMC4881561
Source: Rummagene, which extracts columns of genes from supplementary tables. Genes are given as human symbols even where the study used another organism, and not in the table's order.

Column: ijms-17-00739.nxml--Associated_Gene
Caption: percentage of mutant reads >5% were chosen for further validation and are listed in **Table 2**  List of somatic mutations (percentage of mutant reads >5%)NOTCH2PDE4DIPPRG4RAF1BAP1ATP10BNSD1DICER1MN1
Genes (9): ATP10B, BAP1, DICER1, MN1, NOTCH2, NSD1, PDE4DIP, PRG4, RAF1
